Paper: PMC6262483
Gene lists read by software from the paper's tables and supplementary files (Rummagene). Names were converted to human gene symbols, whatever the organism studied; row order is not kept.

Column: animals-08-00188.nxml--Gene_Symbol
Caption: transcription factors involved in biosynthesis of lipids and cholesterol, were predicted to be down-regulated (**Table 5**)  The most activated and inhibited upstream regulators in GPO vs. CTR predicted by the Upstream Regulator Analysis in IPASREBF2SIRT2SREBF1CYP51A1IL1BPORTLR9IL5
Genes (6): FDFT1, LDLR, MSMO1, NSDHL, SC5D, SQLE

Column: animals-08-00188.nxml--Upstream_Regulator
Genes (8): CYP51A1, IL1B, IL5, POR, SIRT2, SREBF1, SREBF2, TLR9
